Source: Rummagene, which extracts columns of genes from supplementary tables. Genes are given as human symbols even where the study used another organism, and not in the table's order.

Genes (76): ABCB1, ABCC1, ABCC2, ABCG2, AGTR1, AGTR2, ALDH1A1, ALDH2, ALOX15, ALOX15B, APEX1, AR, ATAD5, ATXN2, BAZ2B, BRCA1, CASP3, CBX1, CYP1A2, CYP2C19, CYP2C9, CYP2D6, CYP3A4, DRD1, EHMT2, GBA1, GMNN, GRM6, HIF1A, HMGCR, HRH1, HSD17B10, HSP90AA1, HTT, ICAM1, IDH1, ITGAL, ITGB2, KCNH2, KDM4A, MAPK1, MTOR, NFE2L2, NFKB1, NPC1, NPSR1, NPY1R, NPY2R, NR2E3, NR3C1, NR3C2, POLB, POLI, PPARA, PPARG, RAB9A, RORC, SENP6, SENP7, SENP8, SLC22A11, SLC22A6, SLC22A7, SLC22A8, SLCO1A2, SLCO1B1, SLCO2B1, SMN1, SQLE, STAT1, TARDBP, THPO, TP53, TSHR, USP2, VDR
Column: srep45780-s3.xls-Supplementary_Table_2-Unnamed_1
Caption: Supplementary Dataset S2

Paper: PMC5384285
